Paper: PMC11228210
Gene lists read by software from the paper's tables and supplementary files (Rummagene). Names were converted to human gene symbols, whatever the organism studied; row order is not kept.

Column: jmg-2024-109846.nxml-Table_1-Gene
Genes (29): XKR4, COL9A3, ANKRD27, HSPG2, G6PC1, ZFYVE28, ATP6V0D2, SLC26A2, COL15A1, KRT28, KDM5B, DNAH1, COL12A1, MESD, VPS37D, BLTP3A, GLDC, PHLDB1, MAPK7, PC, WDR7, HPS6, HOXD12, ATG2A, RHOH, CATSPERG, LMX1B, SUCLG2, PITX1

Column: jmg-2024-109846.nxml-Table_2-Gene_Pathway
Genes (13): HOXC9, HOXC13, HOXA11, HOXC11, HOXD10, HOXB9, HOXA10, HOXA13, HOXD9, HOXD12, HOXD11, HOXC12, HOXC10
